Paper: PMC7908713
Gene lists read by software from the paper's tables and supplementary files (Rummagene). Names were converted to human gene symbols, whatever the organism studied; row order is not kept.

Column: 13073_2021_Article_852.nxml--Gene
Caption: relevant ones were likely to be those involving known cancer driver genes. In total, **2**  List of potentially oncogenic structural variants in the cohort (DEL deletion, BND breakend translocation, INV inversion, DUP duplication)GNAM11NRG1SMAD4PTPRKIDH1CDK6SRGAP3NGR1KAT6BFAM46CRARACDK12ERBB2ZNF521PPP6CEML4BRD4KMT2CCCDC6BRAFGPHNELL
Genes (20): BRAF, BRD4, CCDC6, CDK12, CDK6, ELL, EML4, ERBB2, GPHN, IDH1, KAT6B, KMT2C, NRG1, PPP6C, PTPRK, RARA, SMAD4, SRGAP3, TENT5C, ZNF521

Column: 13073_2021_852_MOESM7_ESM.xlsx-Drugability-Unnamed_0
Caption: Drug Interaction Database (http://www.dgidb.org). Potential drug targets were observed for the genes—APC, TP53, KRAS, FBXW**7**  Additional file 7: Table S7. OpenTarget analysis of tumours
Genes (122): ABCA7, ACVR2A, ADGRD1, ADRA2B, AFDN, AHNAK2, AK5, AMER1, APC, ASIC3, ASTN2, ATM, ATOX1, B2M, BRDT, C1QTNF4, C8B, CAD, CASP8, CD200R1L, CD52, CDK11B, CHRNA3, CLCA4, CLCNKA, CMPK1, COL9A2, CROCC, CSMD1, CSMD2, CSMD3, CSN3, DBT, DEFB126, DSEL, EBF1, EXO1, F8, FAM171B, FAT2, FBXW7, FLNB, FLNC, FMN2, FMNL2, FNDC1, GABRR3, GBA3, GBP1, GPX1, GYPA, GYPB, HAAO, HLA-A, HYDIN, IDH1, IFI27, IGSF3, IQGAP3, KCNJ16, KIAA0040, KIF5B, KLRF1, KRAS, LCE4A, LGALS3, LRP1B, LRP2, LRRN3, MAP1B, MAP3K21, MAPT, MGAT4C, MMP28, MSH6, MUC16, MUC4, MUC6, MXRA8, MYO16, NBEA, NLGN1, NPEPPS, NRXN1, NUP210, OBSCN, OR4A47, PIEZO2, PIK3CA, PKHD1, PKHD1L1, PLEC, PLXNA4, PPP5C, PREX1, PTEN, PTPRS, RAB19, RAB3GAP2, RELN, RIMS1, RIPK4, RNF43, RYR1, RYR2, SCN5A, SEPTIN9, SHANK1, SLC9A1, SLITRK5, SMAD4, SMARCA4, SP100, SYNE1, TMEM41B, TNXB, TP53, TP53BP1, TRPM2, TTN, USH2A, USP6

Column: 13073_2021_852_MOESM7_ESM.xlsx-Drugs-Target
Caption: Drug Interaction Database (http://www.dgidb.org). Potential drug targets were observed for the genes—APC, TP53, KRAS, FBXW**7**  Additional file 7: Table S7. OpenTarget analysis of tumours
Genes (11): ADRA2B, CASP8, CD52, CDK11B, CHRNA3, F8, MUC16, NPEPPS, PIK3CA, RYR1, SCN5A

Column: 13073_2021_852_MOESM2_ESM.xlsx-Non_hypermutated-Unnamed_7
Caption: (in order to identify genes under positive selection) of the hypermutated set (Additional file **2**)  Additional file 2: Table S2. Intogen calls of hypermutated and non-hypermutated tumours
Genes (5): APC, FBXO7, KRAS, SOX9, TP53
